Gene lists read by software from the paper's tables and supplementary files (Rummagene). Names were converted to human gene symbols, whatever the organism studied; row order is not kept.

Genes (10): CXCL10 CXCL12 CXCL9 HMGB1 IL10 IL17A IL18 IL6 MIF TNFSF10
Column: fimmu-14-1162556.nxml--Cytokines_Chemokines
Caption: may be a link between cytokines and chemokines and the vascular pathology of HPH. **Table 1**  Cytokines and chemokines associated with pulmonary vascular inflammationIL-1αIL-1βIL-6IL-10IL-17IL-18IL-33TNF-αTRAILTGF-βMIFHIMFHMGB1CCL2/MCP-1CCL5/RANTESCXCL9CXCL10CXCL12CX3CL1/Fractalkine

Paper: PMC10196112
